Source: Rummagene, which extracts columns of genes from supplementary tables. Genes are given as human symbols even where the study used another organism, and not in the table's order.

Genes (131): ABL1 ABL2 AKT1 AKT2 AKT3 ALK ALOX12B AMER1 APC AR ARAF ARID1A ARID1B ARID2 ASXL1 ATM ATR ATRX AURKA AURKB AXIN1 AXL BAP1 BARD1 BCL2 BCL2L1 BCL6 BCOR BLM BRAF BRCA1 BRCA2 BRD4 BRIP1 BTK CARD11 CBFB CBL CHD2 CHD4 CSF3R CUL4B DNMT3B FLCN FLT1 FLT3 FLT4 FOXL2 FOXO1 FOXP1 FUBP1 FYN GALNT12 GATA1 GATA2 GATA3 GLI1 GNA11 GNAQ GNAS GREM1 GRIN2A GRM3 GSK3B GSTM1 GSTT1 H1-2 H2BC5 H3-3A H3-5 H3C1 H3C10 H3C2 H3C3 H3C4 H3C6 H3C8 HGF INPP4A INSR MAP3K13 MST1R NCOR1 NEB NOTCH2 NOTCH3 NPM1 NRAS NSD1 NTHL1 NTRK1 NTRK2 NTRK3 NUP93 PAK3 PALB2 PAX5 PBRM1 PDGFRA PDGFRB PIK3C2G PIK3CA PIK3CB PIK3CG PIK3R1 PIK3R2 PLCG2 PMS1 PMS2 POLD1 POLE POM121L12 PPP2R1A PPP2R2A PRDM1 PREX2 PRKAR1A PRKDC PRKN PTCH1 PTEN PTPRS PTPRT RASA1 RUNX1T1 SNCAIP STK40 TAF1 TCF3 TCF7L2 TRRAP
Column: DataSheet_1.xlsx-Sheet1-Table_S1_list_of_520_cancer-related_genes_detected_in_our_study
Caption: Click here for additional data file

Genes (131): ACVR1B APCDD1 BACH1 BBC3 BCR CASP8 CCN6 CCND1 CCND2 CCND3 CCNE1 CD274 CD79A CD79B CDC73 CDH1 CDK12 CDK4 CDK6 CDK8 CDKN1A CDKN1B CDKN1C CDKN2A CDKN2B CDKN2C CEBPA CENPA CHD1 CHEK1 CHEK2 CIC CREBBP CRKL CRLF2 CSF1R CTCF CTLA4 CTNNB1 CUL3 DAXX DDR2 DICER1 DNMT3A DOT1L ERCC2 EWSR1 FGF23 FGF6 FGF7 GATA4 GATA6 GID4 GNA13 H3-3B H3-4 H3C11 H3C12 H3C13 H3C7 HDAC2 HLA-A HNF1A HNF1B HRAS HSD3B1 IDH1 IDH2 IGF1R IGF2 IKBKE IKZF1 IL10 IL7R INHBA INPP4B IRF4 IRS1 IRS2 JAK1 JAK2 JAK3 JUN KDM5A KDM5C KDM6A KDR KEAP1 KIT KLF4 KMT2A KMT2C KMT2D KRAS LATS1 MAGI2 MYOD1 PDCD1 PDCD1LG2 PGR PHOX2B PPM1D PRSS8 PTPN11 PTPRD RAB35 RAC1 RAD50 RAD51 RAD51B RAD51C RAD51D RAD52 RAD54L RAF1 RARA RB1 RBM10 RET RICTOR RIT1 RNF43 ROS1 RYBP SDHAF2 SH2D1A SOX10 TIPARP TMEM127 VTCN1 XIAP
Column: DataSheet_1.xlsx-Sheet1-Unnamed_2
Caption: Click here for additional data file

Genes (131): ABRAXAS1 ANKRD11 ARFRP1 ARID5B ASXL2 BCL2L11 BCORL1 BIRC3 BMPR1A CALR CD276 CRBN CYLD CYP17A1 DCUN1D1 E2F3 EED EGFL7 EGFR EIF1AX EIF4A2 EMSY EP300 EPCAM EPHA3 EPHA5 EPHA7 EPHB1 ERBB2 ERBB3 ERBB4 ERCC1 ERCC4 ERG ERRFI1 ESR1 EZH2 FANCA FANCC FANCD2 FANCE FANCF FANCG FANCI FANCL FAS FAT1 FAT3 FBXW7 FGF12 FGF14 FGF19 FGF3 FGF4 FGFR1 FGFR2 FGFR3 FGFR4 FH FRS2 GABRA6 GPS2 HSP90AA1 ICOSLG IFNGR1 KAT6A KEL KLHL6 LATS2 LMO1 LRP1B MAP2K1 MAP2K2 MAP2K4 MAP3K1 MAPK1 MAPK3 MAX MCL1 MDC1 MDM2 MDM4 MST1 NEGR1 NOTCH4 NRG1 PAK1 PAK5 PARP2 PARP3 PARP4 PIK3CD PIK3R3 PIM1 PPP6C QKI REL RHEB RPS6KA4 RPS6KB2 RPTOR RUNX1 SDHA SDHB SDHC SDHD SETD2 SF3B1 SH2B3 SHQ1 SLX4 SMAD2 SMAD3 SMAD4 SMARCA4 SMARCB1 SMO SOCS1 TENT5C TET1 TGFBR1 TRAF2 VEGFB VEGFC XRCC3 YAP1 YES1 ZFHX3 ZNF217 ZNRF3 ZRSR2
Column: DataSheet_1.xlsx-Sheet1-Unnamed_4
Caption: Click here for additional data file

Paper: PMC7604404
